Paper: PMC4700748
Gene lists read by software from the paper's tables and supplementary files (Rummagene). Names were converted to human gene symbols, whatever the organism studied; row order is not kept.

Column: 12943_2015_Article_486.nxml--Unnamed_0
Caption: SLC30A, SLC39A, and MT gene expression. Significant differences were detected in the expression of MT**1**  The Zn transporting network is differentially expressed between breast cancer subtypesGeneaMT1EMT1GMT1HMT1×MT2ASLC30A1SLC30A2SLC30A4SLC30A5SLC30A6SLC30A8SLC30A9SLC30A10SLC39A1SLC39A2SLC39A4SLC39A6SLC39A7SLC39A8SLC39A9SLC39A11SLC39A12SLC39A14
Genes (22): MT1E, MT1G, MT1H, MT2A, SLC30A1, SLC30A10, SLC30A2, SLC30A4, SLC30A5, SLC30A6, SLC30A8, SLC30A9, SLC39A1, SLC39A11, SLC39A12, SLC39A14, SLC39A2, SLC39A4, SLC39A6, SLC39A7, SLC39A8, SLC39A9
